Source: Rummagene, which extracts columns of genes from supplementary tables. Genes are given as human symbols even where the study used another organism, and not in the table's order.

Genes (7): DNMT3A HEY1 MYOCD TNF AGT MED28 TGFB1
Column: 12917_2020_Article_2542.nxml--Analysis
Caption: and included the following genes; ACTA2, HTR2B, TAGLN, ACTG2, SLIT3, CDKN2A, SLC10A6, CILP, MMP12, ADAMTS**5**  Primer sequences for selected genes used in RT-qPCR to validate the microarray dataACTA2HTR2BTAGLNACTG2SLIT3CDKN2ASLC10A6CILPMMP12ADAMTS5ADAMTS19

Genes (11): TAGLN HTR2B MMP12 ADAMTS5 ADAMTS19 SLIT3 CILP SLC10A6 ACTA2 CDKN2A ACTG2
Column: 12917_2020_Article_2542.nxml--Gene_Symbol

Paper: PMC7509937
